Source: Rummagene, which extracts columns of genes from supplementary tables. Genes are given as human symbols even where the study used another organism, and not in the table's order.

Genes (142): ABCA13, ABL1, ACVR1B, ADAM22, ADD2, AGAP2, ANTXR1, ARF4, ARHGAP9, ARHGEF25, ARK2C, ATP6V0A1, AVIL, BBS9, BEST3, C1R, C2orf42, C3orf62, CACNA1D, CALD1, CAMK2B, CAPZA2, CCDC60, CCT6A, CD163L1, CDK6, CELF2, CEP41, CEP78, CFAP61, CLIC4, CNOT1, CNOT2, CPM, CREB5, CRY1, CTDSP2, DCTN2, DENND4C, DLG1, DNER, DPYSL3, EGFR, EPB41L4A, EPHB1, FGFR3, FRS2, FRYL, GFRA2, GLI1, GLYCTK, GNAQ, GTF3C4, HMGA2, HRH1, IFT74, INHBE, IQCB1, ISY1, JAKMIP2, JAZF1, KCNMB4, KIF5A, LAMA5, LANCL2, LLPH, LRP1, LSAMP, MAP4, MAPKAPK2, MBD6, MED21, MET, MITF, NAV3, NFYA, NUDT3, NUP214, OCIAD1, PBRM1, PBX3, PDE1C, PDIA5, PHC3, PID1, PIK3CB, PPFIA2, PRKAR2A, PSMD3, PSMD6, PSPH, PTPRB, R3HDM2, RAB21, RAB3IP, RALA, RALGAPA2, RAP1B, RASSF9, RBMS2, REEP5, RNF41, ROBO2, RPL35, SCAF11, SCARB1, SEC61G, SEPTIN14, SEZ6, SIRAL1, SLC31A1, SLC35E3, SLC4A8, SLC9D1, SOX13, SOX5, SRRM1, ST18, STAT3, SUCLG2, SUGCT, SYNGAP1, SZRD1, TACC3, TBK1, TENM1, TIGAR, TMC3, TMEM132D, TMOD1, TMPRSS12, TSFM, TSPAN31, ULK4, USP22, VOPP1, VPS53, VWDE, WIPI1, WSB1, XRCC5, ZMPSTE24
Column: 41598_2022_18608_MOESM1_ESM.xlsx-Supplementary_Table_S2A_and_S2B-Supplementary_Table_S2A_The_number_of_samples_in_which_a_fusion_involving_the_gene_was_identified
Caption: Among the 6**1**  Supplementary Information 1

Genes (143): ABCA13, ABL1, ACVR1B, ADAM22, ADD2, AGAP2, ANTXR1, ARF4, ARHGAP9, ARHGEF25, ARK2C, ATP6V0A1, AVIL, BBS9, BEST3, C1R, C2orf42, C3orf62, CACNA1D, CALD1, CAMK2B, CAPZA2, CCDC60, CCT6A, CD163L1, CDK6, CELF2, CEP41, CEP78, CFAP61, CLIC4, CNOT1, CNOT2, CPM, CREB5, CRY1, CTDSP2, DCTN2, DENND4C, DLG1, DNER, DPYSL3, EGFR, EPB41L4A, EPHB1, FGFR3, FRS2, FRYL, GFRA2, GLI1, GLYCTK, GNAQ, GTF3C4, HMGA2, HRH1, IFT74, INHBE, IQCB1, ISY1, JAKMIP2, JAZF1, KCNMB4, KIF5A, LAMA5, LANCL2, LLPH, LRP1, LSAMP, MAP4, MAPKAPK2, MBD6, MED21, MET, MITF, NAV3, NFYA, NUDT3, NUP214, OCIAD1, PBRM1, PBX3, PDE1C, PDIA5, PHC3, PID1, PIK3CB, PPFIA2, PRKAR2A, PSMD3, PSMD6, PSPH, PTPRB, R3HDM2, RAB21, RAB3IP, RALA, RALGAPA2, RAP1B, RASSF9, RBMS2, REEP5, RERE, RNF41, ROBO2, RPL35, SCAF11, SCARB1, SEC61G, SEPTIN14, SEZ6, SIRAL1, SLC31A1, SLC35E3, SLC4A8, SLC9D1, SOX13, SOX5, SRRM1, ST18, STAT3, SUCLG2, SUGCT, SYNGAP1, SZRD1, TACC3, TBK1, TENM1, TIGAR, TMC3, TMEM132D, TMOD1, TMPRSS12, TSFM, TSPAN31, ULK4, USP22, VOPP1, VPS53, VWDE, WIPI1, WSB1, XRCC5, ZMPSTE24
Column: 41598_2022_18608_MOESM1_ESM.xlsx-Supplementary_Table_S2A_and_S2B-Supplementary_Table_S2B_The_number_of_fusions_in_which_the_gene_was_involved; 41598_2022_18608_MOESM2_ESM.xlsx-Suppl_Table_S2_Genes_involved-Supplementary_Table_S2B_Genes_involved_in_103_gene_fusions_showing_the_number_of_fusions_in_which_the_gene_was_involved
Caption: Among the 6**1**  Supplementary Information 1

Genes (51): ABL1, AGAP2, ARK2C, ATP6V0A1, AVIL, CCDC60, CCT6A, CDK6, CNOT2, CPM, CREB5, CTDSP2, DCTN2, EGFR, EPHB1, FGFR3, FRS2, GLI1, GNAQ, GTF3C4, HMGA2, IFT74, ISY1, JAZF1, KIF5A, LANCL2, LRP1, LSAMP, MET, MITF, NUP214, PBRM1, PPFIA2, PSMD3, PTPRB, R3HDM2, RERE, SEPTIN14, SLC31A1, SLC35E3, SOX13, STAT3, TMC3, TMEM132D, TSFM, TSPAN31, ULK4, USP22, VPS53, WSB1, XRCC5
Column: 41598_2022_18608_MOESM1_ESM.xlsx-Supplementary_Table_S3A_B_C_D-Unnamed_2; 41598_2022_18608_MOESM2_ESM.xlsx-Suppl_Table_S3_Types_of_genes-Supplementary_Table_S3_Classification_of_genes_involved_in_103_gene_fusions_identified_in_61_glioblastoma_samples
Caption: Among the 6**1**  Supplementary Information 1

Genes (15): ACVR1B, ARHGAP9, CAMK2B, CLIC4, DLG1, FRYL, INHBE, MAP4, MAPKAPK2, PBX3, RALA, RAP1B, SCARB1, SOX5, TACC3
Column: 41598_2022_18608_MOESM1_ESM.xlsx-Supplementary_Table_S3A_B_C_D-Unnamed_9
Caption: Among the 6**1**  Supplementary Information 1

Genes (31): ABCA13, ADAM22, ADD2, ANTXR1, ARF4, ARHGEF25, BBS9, BEST3, C1R, C2orf42, C3orf62, CACNA1D, CALD1, CAPZA2, CD163L1, CELF2, CEP41, CEP78, CFAP61, CNOT1, CRY1, DENND4C, DNER, DPYSL3, EPB41L4A, GFRA2, GLYCTK, HRH1, IQCB1, SIRAL1, YES1
Column: 41598_2022_18608_MOESM1_ESM.xlsx-Supplementary_Table_S3A_B_C_D-Unnamed_10
Caption: Among the 6**1**  Supplementary Information 1

Genes (25): JAKMIP2, KCNMB4, LAMA5, LLPH, MBD6, MED21, NAV3, NFYA, NUDT3, OCIAD1, PDE1C, PDIA5, PHC3, PID1, PIK3CB, PRKAR2A, PSMD6, PSPH, RAB21, RAB3IP, RALGAPA2, RASSF9, RBMS2, REEP5, RNF41
Column: 41598_2022_18608_MOESM1_ESM.xlsx-Supplementary_Table_S3A_B_C_D-Unnamed_11
Caption: Among the 6**1**  Supplementary Information 1

Genes (19): ROBO2, RPL35, SCAF11, SEC61G, SEZ6, SLC4A8, SLC9D1, SRRM1, ST18, SUCLG2, SUGCT, SYNGAP1, SZRD1, TBK1, TENM1, TIGAR, TMOD1, TMPRSS12, VOPP1
Column: 41598_2022_18608_MOESM1_ESM.xlsx-Supplementary_Table_S3A_B_C_D-Unnamed_12; 41598_2022_18608_MOESM2_ESM.xlsx-Suppl_Table_S3_Types_of_genes-Unnamed_11
Caption: Among the 6**1**  Supplementary Information 1

Genes (45): ABCA13, ACVR1B, ADAM22, ADD2, ANTXR1, ARF4, ARHGAP9, ARHGEF25, BBS9, BEST3, C1R, C2orf42, C3orf62, CACNA1D, CALD1, CAMK2B, CAPZA2, CD163L1, CELF2, CEP41, CEP78, CFAP61, CLIC4, CNOT1, CRY1, DENND4C, DLG1, DNER, DPYSL3, EPB41L4A, FRYL, GFRA2, GLYCTK, HRH1, INHBE, IQCB1, MAP4, MAPKAPK2, PBX3, RALA, RAP1B, SCARB1, SIRAL1, SOX5, TACC3
Column: 41598_2022_18608_MOESM2_ESM.xlsx-Suppl_Table_S3_Types_of_genes-Unnamed_9
Caption: After eliminating the frame-shifted fusions, verifying the breakpoints with the Integrative Genomics Viewer**2**  Supplementary Information 2

Genes (26): JAKMIP2, KCNMB4, LAMA5, LLPH, MBD6, MED21, NAV3, NFYA, NUDT3, OCIAD1, PDE1C, PDIA5, PHC3, PID1, PIK3CB, PRKAR2A, PSMD6, PSPH, RAB21, RAB3IP, RALGAPA2, RASSF9, RBMS2, REEP5, RNF41, YES1
Column: 41598_2022_18608_MOESM2_ESM.xlsx-Suppl_Table_S3_Types_of_genes-Unnamed_10
Caption: After eliminating the frame-shifted fusions, verifying the breakpoints with the Integrative Genomics Viewer**2**  Supplementary Information 2

Paper: PMC9402576
